Paper: PMC9334849 (part 6 of 6)
Source: Rummagene, which extracts columns of genes from supplementary tables. Genes are given as human symbols even where the study used another organism, and not in the table's order.

Column: Table_3.xlsx-abdominal_adipose_tissue-D1_vs_D3
Caption: FDR <0.05 and log2|FC|>1. All the DEGs between different development stages are shown in **Supplementary Table S3**  DEGs list  Click here for additional data file
Genes (237): KIT, AVPI1, CRYBB3, ABCC8, FBLN7, EDN2, CPZ, RNF128, PPP1R3C, HYAL2, TNMD, MAGI1, CYP1B1, SNX10, RGS5, PTK2B, CACNG4, MOCS1, HPGD, DES, MMD2, NELL2, TBC1D4, GFRA2, GLB1L2, PPP1R1A, NFATC1, RBM20, CCN2, INA, COL2A1, INHBB, CAMP, LYG2, TAF4B, DGAT2, GPAT3, ALOX15B, CILP, CYP8B1, MAOB, LYZ, RIPPLY3, KLF15, MYL9, GLDC, CCDC83, MAP7, TGM3, ADAMTSL2, COLQ, PSTPIP2, KCNJ15, ADAMTS20, CDCA3, TUBB1, SREBF1, PCSK2, P4HA3, SUSD4, PCLO, TPM1, VLDLR, GNLY, CHRDL2, DHCR24, IGFBP2, BMP7, SIM1, SLC35D3, TNNC1, PHTF2, SFRP2, STC1, SMPDL3A, MOCOS, GDPD5, HOXB9, MALL, PSEN1, ADM2, NYX, S100A9, MEST, TNFSF4, SLC16A12, ORMDL1, SLC24A2, PMP2, PTGS2, PLEKHD1, PI3, P2RY14, SLC25A47, TPPP, TPPP3, LZTS1, BIRC5, NPAS2, VWC2L, LPL, RPS6KA2, LECT2, MICALL2, KLF4, SYTL2, BMF, TSPAN8, CCN1, PLPPR5, ALDH1L2, CHAD, OXSR1, MRAP, TGM4, SRGN, SLC25A29, IRX3, ALDOB, CD9, CXCR4, SEC16B, PPARG, ADRA2C, CSRP2, CLIC5, TIMP4, ACSL6, PHGDH, CAMK2N1, CAPN3, MT3, KIAA1210, SLC16A7, ISLR2, ID4, MIOX, CENPA, PAPLN, FGFR3, RAB44, ESM1, SUCNR1, RASL11A, CNN1, PPP1R3B, VWA5A, CHRM4, TXN, AEN, TRARG1, TWIST2, PCBP2, EPB41L4B, MLKL, C4A, RGMA, ANKRD22, IL22RA2, IGFALS, PRSS57, SLITRK1, PNPLA3, TMEM72, HBE1, NOBOX, GABRP, CLIC3, OSGIN1, GPR132, GABRD, NT5DC4, RTN2, TSPAN18, AQP1, QPCT, RUNDC3A, BGLAP, EPB42, HRH1, MICAL2, NALCN, TPTE2, HBM, UPP2, SULT6B1, PRCP, CALCR, KCNE4, MARCO, MSC, CYP2D6, TBC1D9, CHGA, CIDEA, NHERF1, SLCO5A1, ADGRG3, PPARA, MPO, GRIK4, ARSI, LRRC75B, MUC13, EMX2, PDE1C, HECW1, ANGPTL4, FOXI2, CNKSR1, DPF3, HBA1, TMSB15B, KLHL30, PODXL2, INSIG1, COL6A6, UPP1, LGR5, SLC1A2, RRAD, KCNC2, IL2RB, TENT5C, HPS5, TGFB3, PRKAR2B, FAM107A, RASD1, CRY1, ATP8A1, TNFRSF6B, MDK, MLIP, LRRTM4, DLK2, SLC4A1
